Paper: PMC4582729
Gene lists read by software from the paper's tables and supplementary files (Rummagene). Names were converted to human gene symbols, whatever the organism studied; row order is not kept.

Column: 12907_2015_17_MOESM1_ESM.docx-0-Symbol
Genes (91): PARP3, WNT5B, MYC, MRE11, DUSP1, MAPT, GAS1, LTBP1, TNFRSF10D, LIG3, FEN1, WNT16, STK3, CAMK2G, XRCC4, POLB, MLH3, SSBP1, LEF1, SMUG1, FZD10, PAK1, DNTT, CSNK1G3, PDGFA, MSH2, AKT1, PLA2G2D, AKT3, POLD3, MYD88, RFC4, PIK3R5, CACNA1D, BID, MAP3K4, UNG, RPS6KA3, STK11, DUSP8, CACNG1, NTHL1, ID1, CALM3, ROCK1, NHEJ1, DDIT4, CASP8, PRKCA, RPA3, RFC2, POLD4, WNT3, AIFM1, ID4, JUN, RAC1, MLST8, CDC25B, RPS6KA2, POLL, XRCC5, LIG4, ACVR2A, OGG1, APC, CSNK2A1, HSPA1L, POLD1, RPS6KB2, TDG, WNT5A, MBD4, CSNK1E, FZD3, PARP4, CACNB2, RFC5, PPP3CA, APAF1, YWHAB, PORCN, AKT2, POLD2, BMPR2, MSH6, APEX1, KRAS, ULK1, PRKACA, RFC3

Column: 12907_2015_17_MOESM1_ESM.docx-2-Unnamed_0
Genes (94): CACNA1D, POLL, PRKACA, OGG1, PARP4, GUSB, POLD4, WNT5B, BID, WNT3, XRCC4, PPP3CA, MLH3, APAF1, LIG4, FZD3, FEN1, MBD4, POLB, RFC5, CACNB2, SMUG1, APC, NTHL1, PDGFA, ID4, CSNK2A1, MYD88, CALM3, MLST8, AKT1, STK3, CDC25B, DDIT4, RPS6KA2, DNTT, TNFRSF10D, LIG3, PIK3R5, APEX1, RFC3, RFC4, MSH6, ACVR2A, ID1, PLA2G2D, BMPR2, MAPT, ULK1, XRCC5, AKT2, POLD2, POLD3, RPS6KB2, MSH2, POLD1, UNG, GAS1, CAMK2G, MAP3K4, RFC2, DUSP8, CASP8, HPRT1, RAC1, TDG, NHEJ1, JUN, GAPDH, CSNK1E, PRKCA, RPS6KA3, FZD10, PARP3, SSBP1, LTBP1, AKT3, HSPA1L, WNT5A, CSNK1G3, AIFM1, ROCK1, KRAS, YWHAB, PORCN, MYC, LEF1, CACNG1, PAK1, STK11, MRE11, DUSP1, WNT16, RPA3

Column: 12907_2015_17_MOESM1_ESM.docx-3-AKT2
Genes (11): WNT3, MAPT, DNTT, CACNG1, PORCN, PIK3R5, WNT5B, WNT16, LIG4, CACNB2, PLA2G2D
